Paper: PMC10538695
Source: Rummagene, which extracts columns of genes from supplementary tables. Genes are given as human symbols even where the study used another organism, and not in the table's order.

Column: pone.0292080.s002.xlsx-S4_Babel_p_0_01-A_vs_B_Gene
Caption: by a second lentiviral system under dual hygromycin/puromycin selection (Table 1, S1 Table in **S2 File**)  (XLSX)  Click here for additional data file
Genes (702): AASS, ABCA1, ABCB4, ABCB8, ABHD11, ABHD17B, ACO1, ACTR3B, ADAM9, ADCK2, ADGRB1, AGK, AGTPBP1, AHCYL2, AK3, AK8, AKAP9, AKR1B1, ALDH1B1, ALDH8A1, ALKAL1, AMPH, ANK1, ANKRD46, ANKRD7, ANLN, ANP32B, AP1S1, ARF5, ARFGEF1, ARHGAP39, ARHGEF10, ARHGEF39, ARPC1B, ARRDC1, ASAH1, ASH2L, ASL, ASNS, ASPH, ASS1, ATP5MF, ATP5MF-PTCD1, ATP6V1B2, ATP6V1F, ATP6V1G1, ATP6V1H, AUH, AUTS2, AZIN1, B4GALT1, BAG4, BAIAP2L1, BBS9, BCAP29, BET1, BIN3, BLVRA, BNIP3L, BRD3, BSPRY, BUD23, BUD31, C1QTNF1, C8orf34, C8orf76, C8orf82, C8orf88, C9orf40, C9orf43, C9orf72, C9orf85, CA2, CA8, CAAP1, CACNA1B, CACNA2D1, CADPS2, CALD1, CALU, CAMK2B, CAPZA2, CARD19, CASTOR2, CAV1, CBLL1, CCAR2, CCDC171, CCDC25, CCN1, CCN2, CCNE2, CDC26, CDCA2, CDHR3, CDK5, CDK5RAP2, CDK9, CDKN2A, CEBPD, CENPP, CEP41, CFAP157, CHCHD2, CHMP5, CIART, CKS2, CLDN12, CLTA, CNOT4, CNPY1, CNTFR, CNTNAP2, COA1, COBL, COG5, COL14A1, COL26A1, COL5A1, COPG2, COPS5, COPS6, COX6C, CPNE3, CPSF1, CPSF4, CRACDL, CRAT, CREB3L2, CRISPLD1, CTNNAL1, CTSB, CTSL, CTSV, CTSZ, CTTNBP2, CUL1, CYC1, CYP51A1, CYRIB, DCAF12, DCAF13, DCTN3, DCTN6, DDIT4, DDX31, DECR1, DENND1A, DENND4C, DEPTOR, DERL1, DLC1, DLD, DLX5, DLX6, DMAC1, DNAJB9, DNLZ, DOCK4, DOCK8, DOLK, DPM2, DPM3, DPY19L4, DPYSL2, DSCC1, DTX2, DUS4L, DYNC2I2, E2F5, EBAG9, ECPAS, EEPD1, EFCAB10, EFCAB6, EFR3A, EGFL7, EGFR, EIF4EBP1, ELMO1, ELOC, ELP1, ELP3, EMC2, EMILIN2, ENDOG, ENPP2, ENY2, EPHX2, ERI1, ERICH5, ERLIN2, ERMP1, ERP44, ESCO2, ESYT2, EXD3, EXOC4, EXOSC3, EXOSC4, EYA1, FABP5, FAM110B, FAM185A, FANCC, FANCG, FASTKD4, FBXO16, FDFT1, FGD3, FIS1, FKBP9, FLNC, FNBP1, FOCAD, FOXP2, FPGS, FREM1, FXN, FZD6, GALNT12, GALT, GAPVD1, GAS1, GATA4, GCNT1, GCOM1, GDAP1, GGH, GKAP1, GLDC, GLE1, GLI3, GLIPR2, GLIS3, GNAI1, GNB2, GNE, GNGT1, GP1BB, GPAA1, GPC2, GPSM1, GRB10, GRHPR, GRINA, GSN, GSR, GSTK1, GTF2E2, GTF2I, GTF2IRD1, GUSB, HBP1, HBQ1, HCN4, HDHD3, HECW1, HERPUD2, HEY1, HILPDA, HINT2, HMBOX1, HMOX1, HNRNPK, HOOK3, HSDL2, HSPA1B, HSPB1, IARS1, IFT22, IFT56, IFT74, IKZF1, IMMP2L, ING3, INSIG1, INTS10, INTS9, INVS, KBTBD11, KCNB2, KCNH2, KDM4C, KHDRBS3, KIF13B, KLF10, KLF14, KLF9, KLRG2, KRIT1, KYAT1, LACTB2, LAMB1, LAMC3, LAMTOR4, LANCL2, LAPTM4B, LCN15, LEPROTL1, LOXL2, LPAR1, LPL, LRATD2, LRRC17, LRRC61, LRRC69, LRSAM1, LRWD1, LSM8, LUC7L2, LY6E, LYN, MATCAP2, MCM4, MCM7, MCPH1, MDH2, MED30, MELK, MEPCE, MESP2, MET, METTL27, MICOS10-NBL1, MICU3, MLLT3, MLXIPL, MMP16, MNX1, MOSPD3, MPLKIP, MROH1, MRPL13, MRPL15, MRPL32, MRPL41, MRPL50, MRPS17, MRPS2, MRPS24, MRPS28, MRPS33, MSRA, MTBP, MTDH, MTERF3, MTFR1, MTMR7, MTUS1, MYC, MYOM2, NAA35, NACAD, NAMPT, NANS, NAPRT, NAT1, NBN, NCAPG2, NCBP1, NCOA2, NDRG1, NDUFA5, NDUFA8, NDUFAF6, NDUFB2, NDUFB6, NDUFB9, NEFL, NEIL2, NEK6, NELFB, NFIB, NFIL3, NIBAN2, NIPSNAP2, NIPSNAP3A, NIPSNAP3B, NMRK1, NOXA1, NPDC1, NPY1R, NRARP, NRCAM, NRF1, NSMAF, NSMCE2, NTMT1, NUB1, NUDCD1, NUDT18, NUDT2, NUP188, NUP205, NUP214, OGDH, OLFML2A, ORC5, OSR2, OSTF1, OXR1, PALM2AKAP2, PAXX, PBK, PCK2, PCM1, PCSK5, PDCL, PDGFRL, PDIA4, PDLIM2, PEX1, PEX2, PGAP4, PGM5, PHPT1, PHYHD1, PIGO, PINX1, PLA2G4B, PLAA, PLAT, PLEKHA2, PLGRKT, PLOD3, PLPP6, PLPP7, PLXNA4, PMPCA, PMPCB, PNPLA8, PODXL, POFUT3, POLB, POLD2, POLR1E, POLR2K, POMK, PON2, POP7, POR, POT1, PPIA, PPP1R35, PPP1R9A, PPP2CB, PPP2R2A, PPP3CC, PPP6C, PREX2, PRKAG2, PRKCB, PRKDC, PRRT4, PRUNE2, PRXL2C, PSAT1, PSIP1, PSMA2, PSMB7, PSMC2, PSPH, PTBP3, PTGES, PTGES2, PTHLH, PTK2, PTP4A3, PTPN12, PUF60, PUM3, PUS7, QNG1, RAB11FIP1, RAB14, RAB2A, RABGAP1, RABGEF1, RAD21, RAD23B, RAD54B, RASEF, RBIS, RBPMS, RECK, REEP4, RFC2, RFK, RFX3, RGS20, RHBDD2, RHEB, RHPN1, RIDA, RIMS2, RIPK2, RLN2, RMDN1, RMI1, RNF122, RNF170, RNF20, ROR2, RORB, RPL35, RPP25L, RRAGA, RSBN1L, RUNDC3B, SARAF, SCARA3, SDC2, SDCBP, SDHAF3, SEC16A, SEC61B, SEC61G, SEMA3A, SEMA3C, SEMA3D, SEMA3E, SEMA4D, SGCE, SGK1, SH2D3C, SH2D4A, SH3GL2, SHFL, SLC1A1, SLC24A2, SLC25A13, SLC25A40, SLC2A6, SLC2A8, SLC31A2, SLC33A2, SLC39A14, SLC39A4, SLC44A1, SLC52A2, SLC7A2, SMARCA2, SMC2, SMC5, SMIM19, SMIM30, SMU1, SNAI2, SNAPC3, SND1, SNTB1, SOX15, SPACA9, SPATA6L, SPTAN1, SPTLC1, SQLE, SRI, SRPK2, SSBP1, ST7, STAU2, STEAP2, STK3, STMP1, STOM, STOML2, STRBP, STX17, STXBP1, STYXL1, SUGCT, SULF1, SUMF2, SURF1, SWI5, SYBU, SYPL1, TAF2, TAFA2, TBC1D31, TBL2, TBX20, TBXAS1, TCF24, TDRD7, TES, TEX10, TEX15, TGS1, THAP1, THAP5, THEM6, TIGD5, TJP2, TLE1, TLE4, TLE6, TLN1, TM2D2, TMED4, TMEFF1, TMEM141, TMEM158, TMEM209, TMEM243, TMEM38B, TMEM60, TMEM67, TMEM68, TMEM70, TMEM8B, TMOD1, TMUB1, TNC, TNKS, TNS3, TOMM5, TOR2A, TPD52, TPK1, TRAM1, TRAPPC9, TREX1, TRIB1, TRIM24, TRIM32, TRIM4, TRIP6, TRIQK, TRMO, TRPS1, TRRAP, TRUB2, TSC22D4, TSPAN12, TTC39B, TTI2, TTLL13, TUBB4B, TUSC1, TUSC3, TUT7, TXN, TYW1, TZMP1, UBE2R2, UBE2V2, UBQLN1, UBXN8, UFSP1, UGCG, UQCRB, USP20, VCP, VDAC3, VIRMA, VLDLR, VPS28, VPS37A, VPS41, VPS50, WASHC5, WASL, WDR86, WDR91, WRN, XKR5, XKR6, XPA, XPO7, ZBED8L, ZBTB10, ZC2HC1A, ZC3H3, ZC3HAV1, ZC3HAV1L, ZC3HC1, ZER1, ZFAND5, ZFAT, ZFHX4, ZFPM2, ZHX2, ZNF138, ZNF16, ZNF250, ZNF277, ZNF282, ZNF502, ZNF658, ZNF696, ZNF703, ZNF706, ZNF775, ZNF777, ZNF800, ZNF883, ZNHIT1, ZP3, ZYX

Column: pone.0292080.s002.xlsx-S5_Babel_p_0_01_FC0_4-A_vs_B_Gene
Caption: by a second lentiviral system under dual hygromycin/puromycin selection (Table 1, S1 Table in **S2 File**)  (XLSX)  Click here for additional data file
Genes (92): ABCA1, ABCB4, AK8, ALKAL1, ANKRD7, ASS1, BBS9, BMP1, BNIP3L, BSPRY, C1QTNF1, CA13, CACNA1B, CCDC171, CDHR3, CNPY1, COL14A1, CRAT, DDIT4, DEPTOR, EGFL7, EXD3, EYA1, FOXP2, FREM1, GNGT1, GP1BB, GRB10, HCN4, HECW1, IKZF1, INSIG1, KBTBD11, KLF14, KLF9, LCN15, LPAR1, LPL, LRATD2, MESP2, MET, METTL27, MLXIPL, MYC, MYOM2, MYORG, NACAD, NEIL2, NOXA1, NRARP, NRCAM, NUDT18, OLFML2A, PDGFRL, PHYHD1, PIP5K1B, PLAT, PLEKHA2, PLXNA4, PTGES, PTP4A3, RFX3, RGS20, RHPN1, RIMS2, RORB, SAMD13, SEMA3E, SH2D3C, SLC1A1, SLC24A2, SLC33A2, SNTB1, SORBS3, STEAP2, SULF1, SYBU, TAFA2, TBXAS1, TEX15, THEM6, TLE6, TMEFF1, TMEM158, TPK1, TRIQK, TUSC1, XKR5, XKR6, ZNF658, ZNF696, ZP3

Column: pone.0292080.s002.xlsx-S6_Babel_p_0_01_FC2_5-A_vs_B_Gene
Caption: by a second lentiviral system under dual hygromycin/puromycin selection (Table 1, S1 Table in **S2 File**)  (XLSX)  Click here for additional data file
Genes (10): ALDH8A1, CCN1, CCN2, CIART, GCOM1, NPY1R, PTHLH, SOX15, TREX1, ZNF502
